Paper: PMC12011974
Gene lists read by software from the paper's tables and supplementary files (Rummagene). Names were converted to human gene symbols, whatever the organism studied; row order is not kept.

Column: 10555_2025_Article_10263.nxml-Table_1-Gene
Genes (29): ARID1A, ARL11, BCOR, CADM1, CDH11, CDH13, CHFR, CREBBP, CYLD, DEK, E2F3, ETS1, GATA5, KIF14, MCL1, MDM2, MDM4, MLH3, MUC1, MYCN, NTHL1, PAX6, RPTOR, SHC1, TNXB, TP53, TP73, TSC2, WT1

Column: 10555_2025_Article_10263.nxml-Table_2-Gene
Genes (11): APC2, CD44, GATA5, GSTP1, MGMT, MLH1, MSH6, PAX5, SYK, TP53, VHL
